Paper: PMC3210410
Gene lists read by software from the paper's tables and supplementary files (Rummagene). Names were converted to human gene symbols, whatever the organism studied; row order is not kept.

Column: v1.xml-Table_3-Target
Genes (5): MMP13 MMP14 MMP2 MMP8 MMP9
